Paper: PMC8418363
Gene lists read by software from the paper's tables and supplementary files (Rummagene). Names were converted to human gene symbols, whatever the organism studied; row order is not kept.

Column: ott-14-4645.nxml--Gene
Caption: to design the following primers for the qPCR. The primer sequences are shown in **Table 1**  Primer SequencescircIFT80miR-370-5pCOL6A6RCBTB1SLC1A5WNT7BU6GAPDH
Genes (5): COL6A6 GAPDH RCBTB1 SLC1A5 WNT7B
